Source: Rummagene, which extracts columns of genes from supplementary tables. Genes are given as human symbols even where the study used another organism, and not in the table's order.

Genes (88): SOD3, PDK3, PSMB9, CRYAB, PLAUR, POSTN, CXCR4, PPARD, PSMC4, SLC38A1, SESN2, PSMB7, HIF1A, PKLR, TMEM204, SIRT4, SMAD4, BMAL1, CXXC5, PLAT, PINK1, PSME3, LRP5, ADGRD1, BNIP3L, MYC, NR4A2, RGCC, TREM2, LIMD1, FN1, ADORA2B, DYRK2, PSMB5, TP53, FZD4, PAM, PTN, KCNMB1, HSP90B1, ENG, CYB5A, COL4A1, ZFP36L1, NOX4, HK2, ATP7A, PLAU, TRPA1, DEPP1, NCOA1, ACAA2, PLOD2, EGR1, MMP14, CYBA, RORA, EDNRA, KCNMA1, CTNNB1, USP19, VEGFC, ATR, NF1, HTR2B, PFKFB3, BCL2, NECAB3, PDK1, NOTCH3, HMOX2, TGFB2, MAPK8IP1, TGFB1, MMP2, TRIB3, CYB5R3, PDLIM1, PMAIP1, RYR1, EPAS1, CAD, BIRC2, RWDD3, AK4, LOXL2, EGLN3, DNM1L
Column: Table1.XLSX-Supplementary_Table1-id
Caption: Click here for additional data file

Genes (129): SNX7, HEPH, LTBP2, COL5A1, FPR3, NCF2, FAP, EVC, CRACDL, SULT1C2, ENAH, PMEPA1, TSC22D1, HBEGF, MMP2, COL16A1, TFAP2C, THBS2, FN1, MEGF6, CD163, FERMT2, GPX3, GFPT2, GLIS2, CTSK, CGNL1, COL11A1, CCN2, CCN5, VSIG4, NTN4, EMP2, POSTN, TMEM119, TNFRSF12A, MT1H, FRMD6, SLC1A1, GJA1, DPYSL3, COL13A1, COL1A2, ACTN1, PDGFC, GLT1D1, MARCO, CYP27A1, LRRC15, OMD, CD9, SLC7A11, PLK2, FBN1, EML6, PXDNL, SERPINF1, DNAJC5B, APOC1, CLIC3, HTRA1, CCN1, SLC12A8, TFEC, BGN, CSTA, CDH13, RUNX2, COL6A6, PLAU, TPBG, PDE1A, ACTA2, ADAM12, INHBA, TPM1, NTM, P3H3, EDIL3, GAS2L1, CTHRC1, CALD1, CD109, ANGPTL2, COL1A1, WNT2, ITGA11, EHF, SELENOM, CCDC80, EDNRA, PLS3, TMEM47, VGLL3, TCIM, PPIC, HMCN1, IL22RA2, CLEC11A, PRRX1, AQP9, ASPN, RGS1, TMEM98, NHS, PLOD2, IGFBP2, ISLR, ITGAV, PTGFRN, CACNA2D1, MT1M, S100A8, SPARC, S100A9, PDLIM3, LAMB3, LYPD1, KDELR3, IL40, MT1E, MT2A, SULF1, CD33, MMP9, GXYLT2, COL12A1, SDC2, CDH11
Column: Table1.XLSX-Supplementary_Table5-id
Caption: Click here for additional data file

Genes (6): OCA2, FNDC1, ANTXR1, S100A9, RARRES2, MT1M
Column: Table1.XLSX-Supplementary_Table7-R
Caption: Click here for additional data file

Paper: PMC9614142
